Source: Rummagene, which extracts columns of genes from supplementary tables. Genes are given as human symbols even where the study used another organism, and not in the table's order.

Genes (310): ADH1C, HNRNPAB, HNRNPA3, CPS1, UGDH, RBP4, MTPN, PDIA6, HEBP1, EPHX2, ALDH16A1, PDIA4, CALR, PTGR1, GAPDH, RPLP1, SLC22A9, GSTA2, PCCB, HSD17B11, P4HB, ACOX1, COX5A, PRDX3, ACAT1, HSDL2, LGALS1, ALDH1A1, ASS1, ATP5PO, CPT2, ARG1, AIFM1, LAP3, HSD17B4, MAOB, GALK1, PSME1, SELENBP1, HSD17B6, RPS8, SORD, SOD1, MYL6, DECR1, LASP1, HGD, ALDH7A1, DHRS4, SH3BGRL, HINT2, ALDOA, GBA1, GCAT, HACL1, TAGLN2, ENO1, BCAP31, CYB5A, VDAC1, CES2, BHMT, OTC, ADH6, EHHADH, SRSF3, GATM, UQCRC2, RGN, TIMM13, PRDX2, RAD23B, ACO2, ISOC2, HPD, SLC39A10, FBP1, CBR1, DECR2, GAMT, FABP1, HDGF, IDH1, AGL, EEF2, RPLP0, APRT, ACO1, ATP5F1B, GOT2, AKR1B10, GLUL, TAGLN, GRHPR, FGG, ACADL, ACTN4, PSAT1, TXNDC17, CA2, ADH5, PAH, RPS28, ALDH1L1, RAB7A, AKR1C3, NIPSNAP1, ACAA2, ACAA1, VCP, DHRS7, RPS27, CLINT1, SYNPO2L, YWHAB, ADK, SDHA, ALAD, AKR1D1, PCYOX1, YJU2, GNB1, HIBADH, FTL, TPM1, KHK, MAT2A, UBE2N, BLVRB, TPI1, ALDH6A1, ACADS, HIBCH, RCN1, HSPA6, UGT2B17, MDH2, RPS10, DMGDH, GSTA1, PYGL, CYP3A5, CLTC, ALDH8A1, HSD17B10, FH, BRPF3, GBA3, FMO1, ACTN1, CAP1, AKR7A2, HMGCS2, PIK3R6, ANXA5, HSPA5, GSTZ1, HNRNPK, ABCC6, PRDX5, ANXA1, CA3, CYP2A13, NHERF1, TPM3, HAAO, GOT1, PKLR, CAT, NMRAL1, FMO3, GALM, HSD17B13, ACADM, ALDOB, AOC3, ACSM2A, SCP2, GLUD1, TARS1, NDUFA8, HADHA, ACADVL, PGM2, AK2, HADH, PRKCSH, ACSM1, ERP29, GANAB, PHGDH, PGK1, MAT1A, PARK7, RPS19, ECH1, HSPA9, HSPB1, PC, DHFR, LDHB, ETFA, PPIB, HNRNPA2B1, CRYZ, SHMT1, AKR1A1, SOD2, ETFB, RPL5, SDHB, FTCD, UPB1, GCDH, HSPD1, CFL1, HADHB, RRBP1, HSD11B1, SLC29A1, ARHGDIA, PCK1, PCCA, VIM, TKT, SPTAN1, UGT2B4, AOX1, MYH9, AGMAT, EEF1G, IQGAP2, AGXT, BBOX1, ASGR1, COL6A3, DBI, RIDA, ACOX2, NIT2, MTHFD1, ATP5PB, TMT1B, MYH14, HSP90B1, PDIA3, ALDH2, UROC1, PLEC, PGRMC1, CNTRL, PRDX6, TTR, ANXA4, RPL11, EPHX1, MSRA, RPS3, MIF, GSTA5, HSPE1, DDAH1, CYP2C19, PHB1, FNDC4, ASL, CDC42, GPD1, PCK2, FAH, PCBD1, RDH16, UGP2, GLYAT, ACSL5, SULT1A1, PEBP1, ADH4, ABHD14B, URAD, MDH1, TXN, CLIC4, ATP5PD, ACAD11, KRT18, RPS18, FAM47E-STBD1, ETFDH, SFXN1, DPYS, ALDH9A1, HSP90AA1, ATP5F1A, H6PD, SLC25A3, PGM1, KRT8, ALDH4A1, ENPP1, PTMS, DCXR, TST, UQCRB, AHCY, NDRG2, ANXA6, CKB, STOM, DDT
Column: 41598_2019_41813_MOESM2_ESM.xlsx-Table_S2-Unnamed_1
Caption: Suplementary tables

Genes (38): NHERF1, TPI1, PPIB, ACADS, PRDX2, PLEC, HSDL2, MYH9, RPL11, UBE2N, CALR, SULT1A1, PNP, MDH2, BCAP31, FBP1, PGRMC1, ALDH1L1, FMO3, CLTC, PTGR1, HSPA1A, BHMT, KHK, FAH, HSD17B4, ERP29, HIBCH, ALDH1A1, CYB5A, SHMT1, HSPA8, LASP1, HMGCS2, ADH6, SLC39A10, HNRNPA3, ALDOB
Column: 41598_2019_41813_MOESM2_ESM.xlsx-Table_S3-Unnamed_1
Caption: Suplementary tables

Genes (7): PLEC, BHMT, HSPA1A, UBE2N, MYH9, FBP1, ERP29
Column: 41598_2019_41813_MOESM2_ESM.xlsx-Table_S7-Unnamed_1
Caption: Suplementary tables

Genes (34): CYB5A, ALDOB, PSAT1, ACADL, BLVRB, FMO3, KHK, ADH4, ACADS, PCBD1, VCP, ANXA6, HSPB1, FAH, ADH6, DBI, MTHFD1, PPIB, P4HB, ALDH1L1, PRDX4, DPYS, EPHX2, SLC39A10, DDT, CFL1, PRDX2, TPI1, ABHD14B, TXN, COX5A, PTGR1, HADHB, RIDA
Column: 41598_2019_41813_MOESM2_ESM.xlsx-Table_S8-Unnamed_1
Caption: Suplementary tables

Genes (24): HNRNPD, MDH2, AOC3, ADK, TKT, SLC25A13, TIMM13, RGN, SELENBP1, RAB7A, CKB, MYL12B, PNP, AOX1, TARS1, PRKCSH, TXNDC17, ALDH1A1, GAMT, SLC25A3, CBR1, STBD1, HSPA8, HSDL2
Column: 41598_2019_41813_MOESM2_ESM.xlsx-Table_S9-Unnamed_1
Caption: Suplementary tables

Genes (32): HIBCH, HMGCS2, GSTA1, GRHPR, SLC29A1, ACY1, YWHAB, HSP90B1, HNRNPA3, ACSM2A, KRT18, RPL5, GSTA5, CLINT1, RRBP1, CALR, PGM2, NHERF1, LAP3, ATP1A2, PDIA3, HSD17B4, ASGR1, LDHB, DHRS4, PGRMC1, EEF1A1, FNDC4, LASP1, CLTC, RDH16, KRT8
Column: 41598_2019_41813_MOESM2_ESM.xlsx-Table_S10-Unnamed_1
Caption: Suplementary tables

Paper: PMC6441086
